Paper: PMC9290171
Gene lists read by software from the paper's tables and supplementary files (Rummagene). Names were converted to human gene symbols, whatever the organism studied; row order is not kept.

Column: sj-xlsx-3-tam-10.1177_17588359221112474.xlsx-Supplementary_table_1-Supplementary_Table_1
Caption: sj-xlsx-3-tam-10.1177_17588359221112474 – Supplemental material for Comprehensive analysis of MET mutations in NSCLC patients in a real-world setting  Click here for additional data file
Genes (119): ABCA13 ABL1 ACTG1 AFF3 ALK ANKRD30A ARAF ARHGAP29 ASXL2 ATM AURKB BCL11A BCOR BIRC2 BTLA CACNA1D CBR1 CD33 CDC73 CDKN2B CHD3 CKS1B CNTN5 CPS1 CSMD1 CTCF CYBA CYP3A5 DLC1 DNMT3A DPYD EIF2AK3 ELN EMSY EPHA5 EPPK1 ERRFI1 ETV6 EWSR1 FANCD2 FAP FGF23 FGFR1 FMR1 FOXA1 FXR1 GKN2 GNAS GPC3 H1-2 H2BC11 H3-3A HOXA13 HSPA8 IDH1 IGSF10 IMPG1 ITK JAK1 KDM3B KRAS LAMA2 LRP5 MAGOH MDM2 MEF2C MMP2 MSH2 MSH3 MTHFR MUTYH MYO3A NCOR2 NF2 NLRC3 NSD3 NTM NTRK1 OPCML PABPC1 PAX7 PDE4DIP PDK1 PIK3R3 PLK1 PMS2 POLD1 PPP1R17 PRKCB PTGS1 PTPRK RAD50 RANBP2 RET RHOH RPL22 RUNX1 SBDS SETDB1 SI SLIT1 SLX4 SOD2 SRC SRD5A2 SUCLG1 TAF1L TCF4 TGFBR1 TGFBR2 TLR4 TMPRSS2 TPR TSC2 TSHZ2 TYR USP6 XPC ZIC3

Column: sj-xlsx-3-tam-10.1177_17588359221112474.xlsx-Supplementary_table_1-Unnamed_1
Caption: sj-xlsx-3-tam-10.1177_17588359221112474 – Supplemental material for Comprehensive analysis of MET mutations in NSCLC patients in a real-world setting  Click here for additional data file
Genes (118): ABCB1 ABL2 ACTG2 ADGRA2 AFF4 AGO3 ANKRD30B ARHGAP35 ARID1A ATIC AXIN1 BCL11B BCL2L11 BIRC3 BLM BRCA1 BUB1 CACNA1E CASP8 CBR3 CD5L CDH1 CDKN2C CHD4 CLCC1 CNTNAP1 COL26A1 CREB3L1 CSMD3 CTNNA1 CYP19A1 DCC DMD DRGX EGFR EPHB2 EPS15 ESR1 EZR FANCG FASLG FGF3 FGFR2 FN1 FOXL2 FYN GLB1L3 GRIN2A H1-3 H2BC12 H3-5 HOXA3 HSPD1 IDH2 IKBKE ING1 ITSN1 JAK2 KEL KMT2C LCP1 LRP1B LRP6 MAML2 MDM4 MGA MMP11 MSH6 MTRR MYC NAP1L1 NCSTN NOD1 NOTCH1 NTRK2 NTRK3 OR11G2 PABPC3 PBX1 PDGFB PHF6 PIP5K1A PLXNA1 POLE PPARG PPP2R1A PRKCI PTGS2 PTPRO RAD51 RASA1 RHEB RHOT1 RPTOR SCUBE2 SDHA SF1 SIN3A SLIT2 SMAD2 SOS1 SRGAP1 STAG2 SUCLG2 TAL1 TCL1A TGFBR3 TLX3 TMEM127 TPM3 TRAF5 TSHZ3 TYRP1 USP8 VEGFA WIPF1 XRCC1 ZNF217

Column: sj-xlsx-3-tam-10.1177_17588359221112474.xlsx-Supplementary_table_1-Unnamed_2
Caption: sj-xlsx-3-tam-10.1177_17588359221112474 – Supplemental material for Comprehensive analysis of MET mutations in NSCLC patients in a real-world setting  Click here for additional data file
Genes (116): ABCC1 ACVR1B ACVR2A AHNAK ANKRD36B ARID1B ARID4B ATP12A AXIN2 BCL2A1 BMPR1A BMPR2 BRAF BRCA2 CADM2 CBFB CDA CDK12 CEBPA CHD6 CLDN18 CNTNAP5 CSNK1A1 CTNNB1 CYP1B1 DDX3X DNAH6 DTX1 EIF3A ELAC2 EPC1 EPHB6 ERBIN EXT1 F8 FANCM FAT3 FGF4 FGFR1 FGFR3 FNDC4 FOXP1 FZD1 GLI1 GPX1 H1-4 H2BC17 HCLS1 HDAC1 HOXA9 HSPH1 IFNG IKZF1 INHBA JAK3 JARID2 KIF5B KNSTRN LEF1 LRRC7 LRTM3 MAML3 MAP2K1 MED12 MIB1 MN1 MPL MUC5B MYCL NAV3 NDRG1 NOS3 NOTCH2 NUMA1 OR2T4 PAG1 PALB2 PC PDILT PIK3CA PKD1L2 PLXNB2 POT1 PPP6C PRKDC PTK2 PTPRT RAD51B RAF1 RASGRP1 RHOA RIT1 RSPO2 SDHAF2 SEC31A SF3A1 SLC16A1 SMAD3 SMAD4 SOX10 SRGAP3 STAT3 SULT1A1 TBL1XR1 TCP11 TGM2 TMEM132D TMPRSS2 TRERF1 TTF1 U2AF1 VDAC2 VHL WNK1 YBX1 ZNF384

Column: sj-xlsx-3-tam-10.1177_17588359221112474.xlsx-Supplementary_table_1-Unnamed_3
Caption: sj-xlsx-3-tam-10.1177_17588359221112474 – Supplemental material for Comprehensive analysis of MET mutations in NSCLC patients in a real-world setting  Click here for additional data file
Genes (119): ABCC11 ACVRL1 AKAP9 AKT1 APEX1 ARID2 ARNT ATP11B AXL BCL2L11 BNC2 BRAF BRCA1 CAMTA1 CBL CCNA1 CDH11 CDK4 CHD8 CHEK1 CILK1 CLP1 COL1A1 CRLF2 CSNK1G3 CUL3 CYP1A1 DDX5 DNAJC11 DUSP22 EIF4G3 EME2 EPHA1 ERBB2 ERCC2 EXT2 FAM131B FAS FAT4 FGF6 FGFR2 FGFR4 FOXA2 FUBP1 G3BP1 GLI2 GRB7 H2AC6 H3C2 HCN1 HDAC4 HOXC13 IFNGR1 IKZF2 INPP4A KALRN KDM5A KLB LGALS8 LRRK2 MAP2K2 MAP3K13 MEN1 MIOS MLH1 MNDA MRE11 MYB MYCN NBPF1 NCOA4 NEB NOTCH3 NQO1 NUP107 NUTM1 OR4A15 PAK1 PAX5 PCDH18 PER1 PIK3CB PKHD1 PMS1 POLQ PPM1D PRAM1 PRRX1 PTPN13 PTPRU RAD51C RBL1 RET RICTOR RNF213 RSPO3 SDHB SEMA3A SF3A3 SLC1A2 SMARCA4 SMC1A SOX17 SRSF2 STK11 SUZ12 TBX15 TEC THBS1 TNFAIP3 TNN TRIM24 TTL UBE2D2 VEZF1 WNT5A WT1 YY1AP1 ZNF521

Column: sj-xlsx-3-tam-10.1177_17588359221112474.xlsx-Supplementary_table_1-Unnamed_4
Caption: sj-xlsx-3-tam-10.1177_17588359221112474 – Supplemental material for Comprehensive analysis of MET mutations in NSCLC patients in a real-world setting  Click here for additional data file
Genes (119): ABCC2 ADAM29 AKT2 ALB APOBEC3B ASCL4 ASXL1 ATP1A1 B2M BCL3 BPTF BRCA1 BRD4 C1QA CAPN7 CCNB3 CCND1 CDH18 CDK6 CHD9 CHEK2 CLSPN COL2A1 CRNKL1 CSNK2A1 CYLD CYP2A13 DEK DNM2 DYSF ELF1 EP300 EPHA4 ERBB3 ESR2 EZH2 FAM135B FAT1 FCGR1A FGFR3 FH FKBP5 FOXO3 G3BP2 GAB2 GLI3 GRM3 H2AC11 H4C9 HDAC9 HGF HOXD11 IFITM1 IGF1R IKZF3 INPP5D KAT6A KDM5C KLF4 LIFR LYN MAP2K4 MAPK3 MET MKI67 MLH3 MNX1 MS4A1 MYBL2 MYD88 NCAM2 NFATC4 NOTCH2 NOTCH4 NR1I2 NUP210 OR4C6 PAK3 PBRM1 PCLO PGR PIK3CG PLAC8 PMS2 POLR2B PRDM1 PRKAR1A PRX PTPN2 RAB35 RAD51D RECQL4 RINT1 ROBO1 ROS1 RUNX1T1 SDHC SEMA3E SF3B1 SLC22A16 SMARCB1 SMC1B SPEN SRSF7 SUFU SVEP1 TBX22 TENM3 THBS2 TNPO1 TOP1 TRIM58 TUBA3C UBR5 VIM WSCD2 XPO1 ZBTB16 ZNF638

Column: sj-xlsx-3-tam-10.1177_17588359221112474.xlsx-Supplementary_table_1-Unnamed_5
Caption: sj-xlsx-3-tam-10.1177_17588359221112474 – Supplemental material for Comprehensive analysis of MET mutations in NSCLC patients in a real-world setting  Click here for additional data file
Genes (116): ABCG2 ADAMTS5 ADGRL2 AKT3 AMER1 AMOT ARAP3 ASH1L ATM ATP2B3 BAP1 BCL9 BRCA2 BRD2 C1S CARD11 CCND2 CCT3 CD74 CDH23 CDK8 CHFR CIC CLTC COL5A1 CRTC1 CTLA4 CYP2C19 DAXX DHX35 DNMT1 EBF1 ELF3 ELOC EPAS1 EPHA7 ERBB4 ETS1 FAT2 FCGR2B FLCN FLG FOXQ1 GABRA6 GALNT12 GMPS GSK3B H2AC16 HECW1 HLF HNF1A HOXD13 IFITM3 IL1RAPL1 IL7R INPPL1 KAT6B KDM6A KIF5B KLHL6 LZTS1 MAP3K1 MCC MITF MPO MRTFA MSH2 MYH10 NBN NCF2 NFE2L2 NPM1 NR2F2 NTRK1 NUP98 OR5L2 PCK1 PCSK6 PHF1 PIK3R1 PLAG1 POM121 PRDM16 PRKN PSG2 PTCH1 PTPRB RAC1 RAF1 REL RNASEL ROBO2 RSPO2 RUNX2 SDHD SEMA6A SFPQ SLC67A1 SMARCE1 SMURF2 SPOP SSX1 SYK SYNCRIP TERT THRAP3 TOP2A TOP2B TRIO TUBB3 UGT1A1 WASF3 WWOX XRCC2 ZC3H11A ZNF750

Column: sj-xlsx-3-tam-10.1177_17588359221112474.xlsx-Supplementary_table_1-Unnamed_6
Caption: sj-xlsx-3-tam-10.1177_17588359221112474 – Supplemental material for Comprehensive analysis of MET mutations in NSCLC patients in a real-world setting  Click here for additional data file
Genes (116): ABRAXAS1 ACACA ADCY1 ALK ANGPT1 ARFGEF1 ASMTL ATR BARD1 BAZ2B BCLAF1 BRD3 BRD4 C3orf70 CASP1 CCND3 CCT5 CDK13 CDKN1A CHI3L1 CNOT3 COL5A2 CREBBP CRYBG3 CTNNA2 CYP2C8 DDR1 DHX9 DOCK2 ECT2L EGFR ELF4 EPCAM EPHB1 ERCC1 ETV1 FBXW7 FCRL4 FLI1 FLT1 FRG1 GATA2 GATA3 GNA12 GSTM5 H2AC17 HERC2 HMCN1 HOXB13 HSD3B1 IGF2 IL21R INPP4B IRF4 KCNJ5 KDR KIT KLK1 LPP MACF1 MAPK1 MCM3 MLH1 MSH3 MSH4 MYH11 NCF4 NCOR1 NFE2L3 NR4A2 NRAS NTRK2 NUTM2A OBSCN OR6F1 PARP1 PCSK7 PDCD1LG2 PIK3C2A PIK3R2 PLCB1 POM121L12 PREX2 PSIP1 PTCH2 PTPRD RAC2 RARA RELN RNF43 ROBO3 RXRA SERP2 SERPINB3 SGCZ SLC22A2 SLC34A2 SMO SNCAIP SPRR3 STAG1 SYNE1 TBX3 TCERG1 TFDP1 TJP1 TP53 TP53BP1 TRPC5 TUSC3 UMPS WDR90 WWP1 XRCC3 ZFP36L1 ZNF804B

Column: sj-xlsx-3-tam-10.1177_17588359221112474.xlsx-Supplementary_table_1-Unnamed_7
Caption: sj-xlsx-3-tam-10.1177_17588359221112474 – Supplemental material for Comprehensive analysis of MET mutations in NSCLC patients in a real-world setting  Click here for additional data file
Genes (116): ACIN1 AFF1 ANK3 APC ARFGEF2 ASPM ATRX BBS9 BCL2 BCORL1 BRIP1 BRSK1 CASQ2 CCNE1 CCT6B CDKN1B CHD1 CHN1 CNOT4 COL5A3 CRKL CSF1 CTNND1 CYP2D6 DDR2 DIAPH1 DOCK7 EEF1A1 ELL EML4 EPHA2 EPHB4 ERCC3 ETV5 FANCA FCGR2A FGF10 FLNC FLT3 FRMPD4 GFRAL GNA11 GNA13 GSTP1 HEY1 HNRNPDL HRAS HSD3B2 IGF2R IL6 IRF2 IRF6 KCNQ2 KEAP1 KRTAP5-5 LRP2 LSMEM1 MAD1L1 MAML2 MAX MDH2 MLH3 MLLT3 MSH6 MSN MYH14 NCK1 NDUFA13 NIN NRP2 NSD1 NTRK3 OGDH P2RY8 PASK PDCD1 PDGFRA PIK3C2B PLCG1 PMS1 POTEG PRF1 PSMB1 PTEN PTPRF RAD21 RB1 RFC1 ROCK1 ROS1 RYR1 SERPINA7 SERPINB4 SH3PXD2A SLC22A3 SNTG1 SOX2 SPSB4 STAT1 TAF1 TCF12 TCF7L2 TENT5C TERT TFDP2 TLE1 TP63 TP73 TRRAP TXNIP UPF3B WDTC1 WWP2 ZFHX3 ZFP36L2 ZNF814

Column: sj-xlsx-3-tam-10.1177_17588359221112474.xlsx-Supplementary_table_1-Unnamed_8
Caption: sj-xlsx-3-tam-10.1177_17588359221112474 – Supplemental material for Comprehensive analysis of MET mutations in NSCLC patients in a real-world setting  Click here for additional data file
Genes (114): ACTB AFF2 ANKRD27 AR ARHGAP26 ASTN1 AURKA BCAS1 BCL2L1 BCR BRINP3 BRWD1 BTK C8orf34 CBLB CD22 CD274 CDKN2A CHD1L CIITA CNTN1 COPS2 CSF1R CSF3R CUX1 CYP3A4 DICER1 DIS3L2 DOT1L EGR3 ELMO1 EPHA3 EPOR ERG ETV6 FANCC FCGR3A FGF14 FLT4 FMN2 FUS GIGYF1 GNAQ GNG2 GUSB H2BC5 HIP1 HOXA11 HSP90AA1 HSP90AB1 IGLL5 IL6ST IRS2 ITGB3 KDM2B KIT KMT2A L3MBTL1 LRP4 MAGI2 MCL1 MECOM MET MLLT6 MSR1 MTOR MYH9 NCOA2 NF1 NKX3-1 NRXN1 NSD2 NTHL1 OMD P4HB PAX3 PDCD11 PDGFRA PDGFRB PIK3C2G PLCG2 PMS2 POU2AF1 PRKAA1 PSMB5 PTPN11 PTPRJ RAD54B RBM10 RGS3 RPGR RPS6KB1 RYR2 SETBP1 SETD2 SHH SLCO1B3 SNX29 SOX9 SPTA1 STAT5A TAF15 TCF3 TET2 TFE3 TLL2 TPM3 TSC1 TSHR TYMS USH2A XBP1 ZFPM2 ZMAT3
